Paper: PMC11930134
Gene lists read by software from the paper's tables and supplementary files (Rummagene). Names were converted to human gene symbols, whatever the organism studied; row order is not kept.

Column: main.nxml-Table_1-Fusion_Partner
Genes (39): COX7A2L CCNY HLA-DRB1 SV2B PTH2R UGP2 PPP1CB SQSTM1 GCA DAB1 INPP5D MRPL13 MRPS9 CTNND1 LDLR PDK1 STK3 HIVEP1 ATIC CPE RNF144A PPFIA1 XDH SETD2 LTBP1 ATP13A4 CCDC85A SSH2 PLEKHA7 KIF13A SETD3 TPM3 TTC7A DCTN1 CLIP1 KCMF1 LMO7 LIMS1 ARID2
